Paper: PMC4262544
Gene lists read by software from the paper's tables and supplementary files (Rummagene). Names were converted to human gene symbols, whatever the organism studied; row order is not kept.

Column: v1.xml-Table_1-Ligand; v1.xml-Table_2-Ligand; v1.xml-Table_3-Ligand; v1.xml-Table_4-Ligand; v1.xml-Table_5-Ligand
Genes (8): RUNX1, PTPN14, ARHGAP24, PTCH1, WBP1, LATS1, SMAD7, WBP2
